Source: Rummagene, which extracts columns of genes from supplementary tables. Genes are given as human symbols even where the study used another organism, and not in the table's order.

Genes (7): BLK, GCK, HNF1A, KCNJ11, PAX4, SLC19A2, WFS1
Column: mmr-20-06-4905.nxml--Gene
Caption: mutations; for them, we performed an additional in silico analysis using I-Mutant 2.0 (18) (**Table II**)  In silico prediction of increase/decrease in the protein stability caused by missense mutations with uncertain significance and by benign missense mutationsGCKHNF1APAX4KCNJ11WFS1SLC19A2BLK

Paper: PMC6854535
